Paper: PMC2759968
Gene lists read by software from the paper's tables and supplementary files (Rummagene). Names were converted to human gene symbols, whatever the organism studied; row order is not kept.

Column: 1471-2164-10-419-S9.xls-sup_table7_txt-Symbol
Caption: genes are critically important for functionality of individual synapses and brain as a whole [17-1**9**]  Additional file 9miRNA targets among post-synaptic genes. The list of genes coding for components of post-synaptic proteome (PSP) that were predicted to be targeted by miRNAs down-regulated during culture development (see Discussion for details)  Click here for file
Genes (27): BCAN, GDAP1, HCN2, CLU, PRPS1, CEND1, TRAF3, MAPT, PGRMC1, GOT2, MYO6, STX7, CACNG2, CDK5, SRI, LMNA, COXFA4, GPRIN1, IDH3G, SYNGR3, GLUD1, CDIPT, ACO2, GNB5, ATP1A2, DLGAP1, TJP2
